Paper: PMC12189050
Gene lists read by software from the paper's tables and supplementary files (Rummagene). Names were converted to human gene symbols, whatever the organism studied; row order is not kept.

Column: animals-15-01701.nxml-Table_2-Gene_Name
Genes (5): IL6 IL10 MUC1 MUC2 TJP1
